Paper: PMC9032968
Gene lists read by software from the paper's tables and supplementary files (Rummagene). Names were converted to human gene symbols, whatever the organism studied; row order is not kept.

Column: cells-11-01338.nxml--Kinase
Caption: though ibrutinib is potent towards BTK, it is not entirely selective towards it [10,11,48] (**Table 1**)  Kinases prone to the inhibition by ibrutinibBTKBLKBMXCSKBRKHCKEGFRYESHER2ITKJAK3FRKLCKRETFLT3TECRIPK2c-SRCLYNPDGFRαmTOR
Genes (18): BLK BMX BTK CSK EGFR ERBB2 FLT3 FRK HCK ITK JAK3 LCK LYN PTK6 RET RIPK2 SRC TEC
